Paper: PMC9805465
Gene lists read by software from the paper's tables and supplementary files (Rummagene). Names were converted to human gene symbols, whatever the organism studied; row order is not kept.

Column: 41598_2022_Article_27254.nxml--Gene
Caption: To understand the genetic underpinning of delta age, association tests were performed on \documentclass[1**2**]  Fifteen loci were found to be associated with delta age with at least suggestive significance (\documentclass[12pt]{minimal} \usepackage{amsmath} \usepackage{wasysym} \usepackage{amsfonts} \usepackage{amssymb} \usepackage{amsbsy} \usepackage{mathrsfs} \usepackage{upgreek} \setlength{\oddsidemargin}{-69pt} \begin{document}$$p\le 1 \times 10^{-6}$$\end{document}p≤1×10-6)SIPA1L1VGLL2CAMK2DDEFB136TTNSCN5ASCN10APKD2L2EXT1AGAP5CTNNA3TBX3SPTBN1SOX5CHD9
Genes (15): AGAP5 CAMK2D CHD9 CTNNA3 DEFB136 EXT1 PKD2L2 SCN10A SCN5A SIPA1L1 SOX5 SPTBN1 TBX3 TTN VGLL2

Column: 41598_2022_27254_MOESM4_ESM.xlsx-telomeres_variants_Codd2021-Unnamed_3
Caption: the loci associated with longevity and only two of those associated with telomere length (rs1261579**3**)  Supplementary Information 4
Genes (121): ACD ACYP2 ADAP2 APOE ASB13 ATIC ATM ATP8B4 BANP BEST4 BRCA1 CDA CEBPA CFAP184 CHD1L CIMAP1A CTC1 DCAF12 DCAF4 DIS3 DMRT1 EIF3CL EXOSC10 EXOSC6 EXOSC9 FLI1 GAB4 GATA2 HLA-DMB HSPA4 IKZF1 KBTBD6 KITLG LONP2 MAGI3 MAP2K2 MAX MCM4 MGA MPHOSPH6 MPHOSPH9 MST1R MUC8 NAF1 NFYC NKX2-3 NOC3L NOL11 OCIAD1 PABPC4 PARD6G PARN PARP1 PEG3 PIK3CB PML POLI POLN POT1 PPP1R36 PPP4R3A PPRC1 PRDM14 PRDM7 PRRC2A PSMB4 PSMC3 RAB2B RFWD3 RPA1 RPA2 RPAP2 RTEL1 SAMHD1 SENP7 SH2B3 SHQ1 SLC16A4 SLC2A9 SLX4 SMARCC1 SMC1B SMC4 SMC6 SMUG1 SPOCD1 SRSF6 SRSF9 STAG3 STK31 TCL1A TEN1 TENT4B TEP1 TERF1 TERF2 TERT TEX9 TGS1 THRB TK1 TNPO3 TRMT1 TRMT61B TYMP TYMS UBE2D2 UNC80 UPK3B USP7 VIPR2 VIRMA WEE1 XPO7 ZC3HC1 ZCCHC8 ZFHX3 ZNF208 ZNF236 ZNF462 ZSCAN5B
